Paper: PMC12276249
Source: Rummagene, which extracts columns of genes from supplementary tables. Genes are given as human symbols even where the study used another organism, and not in the table's order.

Column: 41467_2025_61515_MOESM4_ESM.xlsx-SupTable_S2_3-Genes; 41467_2025_61515_MOESM5_ESM.xlsx-SupTable_S3-GeneName; 41467_2025_61515_MOESM8_ESM.xlsx-Fig3B-GeneName
Genes (667): A1BG A2M ABI3BP ABRACL ACLY ACTB ACTC1 ACTG1 ACTN1 ACTN4 ACTR1A ACTR1B ACTR2 ACTR3 ADA2 ADAMTS13 AFM AGT AHCY AHSG AK1 AK2 ALAD ALB ALDH1A1 ALDH3A2 ALDOA ALDOB ALOX12 AMBP ANG ANGPTL3 ANGPTL6 ANK1 ANTXR2 ANXA1 ANXA6 AOC3 AP2A1 AP2B1 APCS APEH APMAP APOA1 APOA2 APOA4 APOB APOC1 APOC2 APOC3 APOC4 APOD APOE APOF APOH APOL1 APOM APP ARCN1 ARF3 ARHGDIA ARL6IP5 ARL8B ARPC1B ARPC2 ARPC3 ARPC5 ATG3 ATIC ATP2A2 ATP2A3 ATP5F1A ATP5F1B ATP5F1C ATRN AZGP1 B2M BCHE BIN2 BLVRB BPGM BRK1 BSG BTD C1QA C1QB C1QC C1R C1RL C1S C2 C3 C4A C4B C4BPA C4BPB C5 C6 C7 C8A C8B C8G C9 CA1 CA2 CALD1 CALM1 CALR CAMP CAND1 CANX CAP1 CAPN1 CAPNS1 CAPZA1 CAPZA2 CAPZB CAT CAVIN2 CBLN4 CCT2 CCT3 CCT4 CCT5 CCT6A CCT7 CCT8 CD109 CD14 CD163 CD226 CD36 CD44 CD5L CD9 CDC42 CDH1 CDH13 CDH5 CETP CFB CFD CFH CFHR1 CFHR2 CFHR3 CFHR4 CFHR5 CFI CFL1 CFP CHL1 CLEC3B CLIC1 CLTC CLU CNDP1 CNN2 CNTN1 COL1A1 COL5A1 COL6A3 COLEC10 COLEC11 COMP COMT COPA COPB1 COPB2 COPG1 CORO1B CORO1C CP CPB2 CPN1 CPN2 CPS1 CRNKL1 CRP CRTAC1 CS CSF1R CSRP1 CST3 CTSA CTTN CYB5R3 CYCS DBH DBN1 DBNL DCTN1 DCTN2 DDI2 DDOST DDX20 DNM1L DOK3 DPEP2 DSG2 DSTN DYNC1H1 ECM1 EEF1A1 EEF1B2 EEF1D EEF1G EEF2 EFEMP1 EHD1 EIF2S3 EIF4A1 EIF4G3 EIF5 EIF5A ENO1 ENPP2 EPB41 EPB42 EPRS1 ERAP1 ESYT1 ETFA F10 F11 F12 F13A1 F13B F2 F5 F7 F9 FAH FAHD1 FBLN1 FBLN5 FCGBP FCGR3A FCGR3B FCN2 FCN3 FERMT3 FETUB FGA FGB FGG FGL1 FGL2 FHL1 FLNA FLOT2 FMOD FN1 FUCA1 FUCA2 G6PD GANAB GAPDH GC GDI2 GLB1 GLO1 GLUD1 GNAI2 GNAZ GNB1 GOLM1 GOT1 GP1BA GP1BB GP5 GP9 GPD2 GPLD1 GPX3 GSN GSPT1 GSTO1 GSTP1 GUCY1B1 H2BC12 H4C1 H6PD HABP2 HBA1 HBB HBE1 HBG2 HEG1 HGFAC HK1 HLA-A HLA-B HNRNPA2B1 HNRNPC HNRNPK HP HPCAL1 HPR HPRT1 HPX HRG HSP90AA1 HSP90AB1 HSP90B1 HSPA1A HSPA4 HSPA5 HSPA8 HSPA9 HSPB1 HSPD1 HSPE1 HSPG2 HYOU1 ICAM1 ICAM2 ICOSLG IDH1 IDH2 IGF2 IGFALS IGFBP1 IGFBP3 IGFBP5 IGFBP6 IGLL1 IGLL5 IL1RAP ILK IMMT INF2 IPO5 IQGAP2 ITGA2 ITGA2B ITGA6 ITGB1 ITGB3 ITIH1 ITIH2 ITIH3 ITIH4 JCHAIN KIF5B KIT KLC1 KLKB1 KNG1 KPNB1 KRT1 KRT10 KRT14 KRT16 KRT2 KRT5 KRT6A KRT9 KRTDAP LAIR1 LAMTOR1 LBP LCAT LCP1 LDHA LDHB LGALS1 LGALS3BP LILRA3 LIMS1 LOC102723407 LPA LRG1 LRP1 LTA4H LTBP1 LTF LUM LYZ MAN1A1 MAN2A1 MAPRE1 MARS1 MASP1 MASP2 MBL2 MCAM MDH1 MDH2 ME1 MEGF8 MGP MINPP1 MMP2 MMP9 MMRN1 MPO MPP1 MRC1 MSN MST1 MTHFD1 MTPN MUC16 MYH9 MYL12B MYL3 MYL6 MYL9 MYO5A NAP1L1 NAPA NCAM1 NID1 NME1 NME2 NPEPPS NPM1 NRP1 NUCB1 OAF OIT3 OLA1 OLFM1 ORM1 ORM2 P4HB PAICS PARK7 PARN PARVB PCBP1 PCBP2 PCOLCE PCSK9 PCYOX1 PCYOX1L PDCD10 PDCD6IP PDIA3 PDIA6 PDLIM1 PDLIM5 PDLIM7 PEBP1 PECAM1 PF4 PFKP PFN1 PGAM1 PGK1 PGLYRP2 PHB1 PHB2 PI16 PIGR PKM PLEK PLEKHA4 PLG PLGLB1 PLIN3 PLTP PLXDC2 PNP PON1 PON3 POSTN PPBP PPIA PPIB PPP2R1A PRAP1 PRCP PRDX1 PRDX2 PRDX3 PRDX5 PRDX6 PRG4 PRKAR1A PRKCD PROC PROS1 PROZ PRSS3 PRTN3 PSMA1 PSMA2 PSMA3 PSMA5 PSMA6 PSMA7 PSMB1 PSMB2 PSMB3 PSMC3 PSMC6 PSMD11 PSMD12 PSME1 PSME2 PTGDS PTMA PTPN6 PTPRG PUS7 PYGL PZP QSOX1 RAB10 RAB14 RAB1A RAB1B RAB27B RAB5B RAB5C RAB6A RAB7A RAB8A RAC2 RAD23B RAN RAP1B RAP2B RARRES2 RBP4 RGCC RHOC RNPEP RPL10A RPLP0 RPN1 RPN2 RPS13 RPS27A RPS6 RSU1 RTN4 RTN4R RUVBL1 RUVBL2 S100A12 S100A4 S100A8 S100A9 SAA1 SAA2 SAA4 SAR1A SCGB3A1 SDC1 SEC22B SELENBP1 SELENOP SELL SEMA3F SEPTIN2 SEPTIN6 SEPTIN7 SERPINA1 SERPINA10 SERPINA11 SERPINA3 SERPINA4 SERPINA5 SERPINA6 SERPINA7 SERPINB1 SERPINC1 SERPIND1 SERPINF1 SERPINF2 SERPING1 SFTPB SH3BGRL3 SHBG SKAP2 SLC25A4 SLC25A6 SLC2A1 SLC2A3 SLC3A2 SLC4A1 SNCA SOD3 SPARC SPARCL1 SPP2 SPTA1 SPTB SRC SRGN SSR4 STIM1 STIP1 STK25 STOM STXBP2 SUPT16H TAGLN2 TALDO1 TBXAS1 TCEA1 TCP1 TF TFRC TGFB1 TGFBI TGM2 THBS1 THBS4 TIMP1 TKT TLN1 TMED10 TMSB4X TNC TNXB TOLLIP TPM1 TPM2 TPM3 TPM4 TREML1 TRPC5 TTN TTR TUBA1A TUBA1B TUBA4A TUBA8 TUBB TUBB1 TUBB4B TUFM TWF2 TXN TXNDC5 UBA1 UBE2N UNC13D USP5 VASN VASP VCAM1 VCL VCP VIM VNN1 VPS35 VTA1 VTN VWF WARS1 WDR1 XPNPEP1 XPO1 YWHAB YWHAE YWHAG YWHAH YWHAQ YWHAZ ZFYVE26 ZMPSTE24 ZYX

Column: 41467_2025_61515_MOESM8_ESM.xlsx-Fig1F-GeneName
Genes (453): A1BG A2M ACE ACE2 ACP3 ADA2 ADAM28 ADAMTS13 ADGRE5 ADIPOQ ADM ADM2 AFM AFP AGGF1 AGT AHSG AIMP1 ALB ALCAM AMBP AMH ANG ANGPT1 ANGPT2 ANGPTL1 ANGPTL2 ANGPTL3 ANGPTL4 ANGPTL6 ANGPTL8 ANXA1 ANXA2 APCS APOA1 APOA2 APOA4 APOA5 APOB APOC1 APOC2 APOC3 APOC4 APOD APOE APOF APOH APOL1 APOM APOO ASGR1 AVP AZGP1 AZU1 B2M BCHE BDNF BGLAP BMP10 BMP2 BMP4 BMP6 BMP7 BPI BTC C1QC C1QTNF1 C1QTNF12 C1QTNF2 C1QTNF3 C1QTNF5 C1QTNF6 C1QTNF7 C1QTNF9 C1RL C1S C2 C3 C4A C4B C4BPA C4BPB C5 C6 C9 CALCA CALCB CAMP CCK CCL1 CCL11 CCL13 CCL14 CCL15 CCL16 CCL17 CCL18 CCL19 CCL2 CCL20 CCL21 CCL22 CCL23 CCL24 CCL25 CCL26 CCL27 CCL28 CCL3 CCL4 CCL5 CCL7 CCL8 CCN3 CD14 CD160 CD163 CD40 CD40LG CD44 CD48 CD55 CD5L CD6 CETP CFB CFD CFH CFHR1 CFHR2 CFHR3 CFHR4 CFHR5 CFI CFP CHI3L1 CHIT1 CKLF CLEC18A CLEC3B CLU CMA1 CNDP1 COLEC10 COLEC11 CP CPA3 CPN2 CRH CRHBP CRISPLD2 CRP CSF1 CSF2 CSF3 CSH1 CST3 CTF1 CTSB CTSD CX3CL1 CXCL1 CXCL10 CXCL11 CXCL12 CXCL13 CXCL14 CXCL16 CXCL17 CXCL2 CXCL3 CXCL5 CXCL6 CXCL8 CXCL9 DEFA1 DPP4 EBI3 EDN1 EDN3 EFNA1 EGFR ELANE EMC10 EPO ERAP1 EREG ERFE ESM1 F12 F2 F3 F5 F7 FAM3B FAP FAS FASLG FBN1 FCN1 FCN2 FCN3 FCRL5 FETUB FGA FGF19 FGF21 FGF23 FGFBP2 FGG FGL1 FGL2 FLT1 FLT3LG FLT4 FN1 FOLR1 FOLR2 FST GAL GAS6 GC GCG GDF11 GDF15 GDF2 GH1 GHR GHRL GIP GNLY GPLD1 GPX3 GREM1 GRN GSN GUCA2B GZMB HABP2 HAMP HBEGF HGF HGFAC HLA-G HP HPR HPX HRG HTRA1 IAPP IFNA1 IFNA2 IFNB1 IFNL1 IFNL3 IGF1 IGF2 IGFALS IGFBP1 IGFBP2 IGFBP3 IGFBP4 IGFBP5 IGFBP6 IGFBP7 IL10 IL11 IL12B IL13 IL15 IL16 IL17A IL17B IL17C IL17D IL17F IL18 IL18BP IL19 IL1A IL1B IL1R2 IL1RN IL2 IL20 IL21 IL22 IL22RA2 IL23A IL24 IL25 IL26 IL27 IL3 IL31 IL32 IL33R IL34 IL36A IL36B IL36G IL36RN IL37 IL38 IL4 IL40 IL4R IL5 IL6 IL6R IL7 IL9 INS INSL3 INSL5 ISG15 ITIH1 ITIH4 ITLN1 KL KLKB1 KNG1 LBP LCAT LECT2 LEP LGALS1 LGALS9 LIPG LPA LRG1 LTA LYZ MASP1 MASP2 MBL2 MDK MET METRNL MFGE8 MIA MIF MLN MMP9 MYDGF NAMPT NICOL1 NPPB NPPC NPTX2 NPY NUCB2 ORM1 ORM2 OSM OXT PCSK9 PDGFB PF4 PGF PLA2G2A PLA2G7 PLAT PLAU PLG PLTP PMCH PNOC POMC PON1 PON3 PPBP PPY PRL PROS1 PROZ PTH PTN PTX3 PYY RARRES2 RBP4 REN RETN RETNLB RLN2 RLN3 RNASE3 RNLS S100A12 S100A8 S100A9 SAA1 SAA2 SAA4 SCT SCUBE1 SCUBE3 SDC1 SELENOP SEMA3F SERPINA1 SERPINA10 SERPINA3 SERPINA4 SERPINA6 SERPINA7 SERPINE1 SERPINF1 SERPINF2 SLPI SOD3 SPARC SPON1 SPP1 SPX ST6GAL1 TEK TF TFF3 TFPI TFRC TGFA TGFB1 TGFB2 TGFB3 THPO TIMP1 TNF TNFRSF1A TNFRSF1B TNFRSF6B TNFSF10 TNFSF11 TNFSF12 TNFSF13 TNFSF13B TNFSF14 TNFSF15 TSLP TTR UCN UCN2 UTS2 VCAM1 VEGFA VEGFB VEGFC VEGFD VGF VIP VTN VWF

Column: 41467_2025_61515_MOESM8_ESM.xlsx-Fig4A-GeneName
Genes (32): AMBP ANGPTL6 APOC2 APOM CD44 CD5L COL1A1 COL6A3 CRP DDX20 DPEP2 F2 FCGR3A FGA FGB HEG1 KLKB1 LOC102723407 LRG1 MMP2 MMP9 PI16 PLG PLTP PZP RAB10 RPS6 SOD3 TNC WARS1 YWHAZ ZFYVE26

Column: 41467_2025_61515_MOESM8_ESM.xlsx-Fig4E-GeneName
Genes (5): APOM CD44 FCGR3A MMP2 TNC
